Paper: PMC12892894 (part 1 of 2)
Gene lists read by software from the paper's tables and supplementary files (Rummagene). Names were converted to human gene symbols, whatever the organism studied; row order is not kept.

Column: jciinsight-11-197008-s011.xlsx-Supplementary_Table_S2-Supplementary_Table_S2_The_details_of_shared_mutations_across_tSCLC_and_tLUAD_cell_lines_WES
Genes (32): COL4A2, EGFR, NFASC, ADAMTS2, DIDO1, OBSL1, RYR1, RB1, TENM3, ANKRD33B, SLC4A1, NLRP3, DTNA, DNAH17, PRR14L, HOXA2, ABCA12, PCDHB7, EDRF1, SIPA1L3, CDC42BPB, DST, CHGB, MAGT1, TP53, PKD1L2, LRRC8A, SRRT, PLEC, TTN, DCST1, PCNT

Column: jciinsight-11-197008-s012.xlsx-DFCI112F-Supplementary_Table_S3_Whole-exome_sequencing_results_of_tSCLC_cell_lines_DFCI112F; jciinsight-11-197008-s012.xlsx-DFCI112Ad-Supplementary_Table_S3_Whole-exome_sequencing_results_of_tSCLC_cell_lines_DFCI112Ad
Genes (256): MAP10, KCNG4, CA2, SUSD3, HERPUD1, SIPA1L3, EDRF1, TSPYL5, CEMIP, SERPINA6, PER2, APOA1, SLFNL1, JAML, ZNF696, ZBTB7B, C3, EIF3L, CNTNAP5, ARFGEF2, ZNF862, ATP8B4, CFAP43, HHIPL1, EVPL, OR13A1, TEX10, POTEA, MAGT1, XDH, SIGLEC8, ACRBP, CSMD3, SUMF2, BLMH, RGS8, SLC43A3, NEO1, DLGAP1, NALF1, CLCN2, SMC4, RYR2, UGT2A3, OR5T1, ZNF100, SHD, LRRC7, ZNF254, BAZ2B, UBE2Q1, KLC4, NPR2, NAALADL1, LIMK2, NAB2, NEK9, PHTF2, TSPOAP1, TPPP, UBXN7, ATXN7L2, SYTL2, PKD1L1, AKAP12, NET1, TMEM63C, FUBP1, LMO2, RRBP1, PORCN, SYT10, SLC4A3, C1RL, TMEM258, LRP1B, PDE3A, EGFR, IQCN, ARID1B, LYST, IFNA21, DNM1L, ABCA12, PHLPP2, UTP11, MPC1, DMKN, DCAKD, BACE1, NFATC3, TRPS1, SEC14L3, SALL1, ADRA2B, ZNF274, GPR31, OTC, PHACTR4, ELMO2, POLG, MATK, KIAA1549, TUT7, EIF2B4, SAGE1, MYH8, TARBP2, TP53, MLLT3, FLNB, DNAH5, BCAR3, CLASP1, HEXA, INTS1, HBA1, GGA1, ZNF468, RASA2, OR51S1, PPP1R42, DST, TBX5, PPM1A, ST7, CES1, OR5J2, IL6ST, CHRM3, BMP6, HIVEP3, OR1N2, FIBCD1, SNF8, IBTK, PPP4R4, TECRL, ADSS1, ITPR1, OSM, KCNQ3, APOA4, TRPV4, PCDHGA2, FHL3, LMO7, AHNAK, HJV, MTF1, FOXJ2, DLX2, FOXR2, PCNT, UTP14C, HTT, CPS1, SLC7A3, PCDHGA12, AAR2, BEST2, SIDT2, FGFR4, USP33, GLMN, ANKRD12, DDX4, RIMS2, HOXA2, KBTBD3, SCYL2, SLC12A2, TGFB2, CCT3, OLFM3, TRIM33, WDR64, TMEM126A, KCNH8, ENTREP1, ABCC6, DEFB118, WDSUB1, HS3ST5, RBBP5, ATP4A, FOSB, MVB12A, OPTN, IFITM1, MACF1, VAX2, PRDM9, CNGA3, COBL, OR4A15, PXDNL, IFIT1, CRB1, TTI1, PKHD1, CES2, TRIM24, ITGA3, MKI67, PCDHGA10, CNTRL, MFF, TRRAP, SLC22A2, FAN1, RGN, B4GALT1, PYGL, LRFN5, PKP2, GSTA1, SEMA5A, ABCB5, PPP1R3B, CDC42BPB, ST6GALNAC1, CNTNAP3, SCGB1C1, SYT2, KDM5A, ZNF346, DHRS3, TENM3, PRKAB2, TTC16, RB1, ACTR1B, PRSS16, SCFD2, SLCO1B1, CEP41, ALMS1, CD72, UQCRB, MMRN1, PLEC, IFT140, AJAP1, SPRY3, SLFN13, DOCK7, POTEH, CACNA1C, MST1R, NRIP1, ODAD3, PLA1A, PRPF8, ZNF530, DROSHA

Column: jciinsight-11-197008-s012.xlsx-DFCI112F-Unnamed_70; jciinsight-11-197008-s012.xlsx-DFCI112Ad-Unnamed_70
Genes (6): BRAF, ERG, NUP98, TRD, RET, KMT2A

Column: jciinsight-11-197008-s012.xlsx-DFCI112F-Unnamed_140; jciinsight-11-197008-s012.xlsx-DFCI112Ad-Unnamed_140
Genes (10): AJAP1, CES1, MATK, WDR64, SYT2, ZNF530, POLG, VAX2, CFAP43, SCGB1C1

Column: jciinsight-11-197008-s012.xlsx-DFCI112F-Unnamed_158; jciinsight-11-197008-s012.xlsx-DFCI112Ad-Unnamed_158
Genes (209): OR4A15, DMKN, ZNF862, SYT2, MST1R, B4GALT1, MKI67, MPC1, ELMO2, CES2, POTEH, PPP4R4, SLC12A2, SLCO1B1, GLMN, ALMS1, PRKAB2, ST6GALNAC1, NPR2, MVB12A, PHLPP2, EDRF1, CLCN2, GSTA1, HBA1, ST7, ACTR1B, DEFB118, NEO1, TTI1, KCNQ3, SALL1, CNTRL, ZBTB7B, SLFNL1, CNTNAP5, PPM1A, OR51S1, LRFN5, PRPF8, RB1, CNGA3, PER2, CES1, IFNA21, DOCK7, RGN, HS3ST5, NAALADL1, HJV, CEP41, ABCA12, KCNG4, LMO2, SLC4A3, SYT10, TMEM258, NALF1, BAZ2B, KDM5A, OLFM3, PLEC, DNM1L, CEMIP, PHTF2, NRIP1, PRSS16, ADSS1, TP53, IFITM1, SIPA1L3, MYH8, CA2, IFT140, RGS8, FHL3, DLX2, RRBP1, LMO7, ATP8B4, OPTN, PORCN, GGA1, DHRS3, PKHD1, LIMK2, UGT2A3, KCNH8, UTP14C, SAGE1, OTC, ABCB5, UQCRB, POTEA, SEMA5A, KIAA1549, CPS1, IFIT1, SYTL2, AAR2, SPRY3, TECRL, IL6ST, CRB1, SUSD3, PPP1R3B, TTC16, ACRBP, RBBP5, OR13A1, FGFR4, COBL, TUT7, AHNAK, CDC42BPB, OSM, DROSHA, WDSUB1, TARBP2, BACE1, OR1N2, SMC4, PCNT, ZNF100, MAP10, AKAP12, SIGLEC8, MFF, TRIM33, PYGL, WDR64, ZNF346, UBXN7, PKD1L1, ATXN7L2, HTT, CFAP43, RASA2, MLLT3, LYST, UTP11, TSPYL5, TRPS1, TRIM24, ITGA3, SCGB1C1, POLG, SNF8, PDE3A, PRDM9, BCAR3, SLC7A3, ENTREP1, APOA1, EIF2B4, UBE2Q1, KLC4, TPPP, BMP6, OR5T1, ANKRD12, MMRN1, IBTK, CACNA1C, PXDNL, FIBCD1, FOXR2, LRRC7, DNAH5, NET1, PHACTR4, ARFGEF2, OR5J2, HOXA2, XDH, SLC22A2, APOA4, TENM3, PPP1R42, SLC43A3, RYR2, TGFB2, HIVEP3, FLNB, DDX4, TBX5, HEXA, ARID1B, TMEM126A, DST, DLGAP1, SEC14L3, AJAP1, CLASP1, MTF1, ATP4A, C3, HERPUD1, INTS1, CHRM3, ABCC6, TRRAP, TEX10, FUBP1, VAX2, SERPINA6, MAGT1, CD72, NFATC3

Column: jciinsight-11-197008-s012.xlsx-DFCI112F-Unnamed_159; jciinsight-11-197008-s012.xlsx-DFCI112Ad-Unnamed_159
Genes (236): TRRAP, PRSS16, RB1, OTC, OR5J2, JAML, ATP8B4, SNF8, B4GALT1, SIPA1L3, LRFN5, NET1, TSPYL5, C1RL, UGT2A3, NAALADL1, ABCB5, UBXN7, SALL1, MYH8, KLC4, DMKN, HS3ST5, NPR2, FOXR2, KDM5A, PHACTR4, UTP14C, MPC1, FIBCD1, APOA4, SUSD3, SERPINA6, TENM3, PYGL, CLASP1, KCNQ3, OR5T1, POTEA, PKD1L1, PKP2, UBE2Q1, ATXN7L2, CES1, MKI67, GSTA1, HERPUD1, LMO7, IFNA21, RASA2, LIMK2, KIAA1549, IFIT1, SLFNL1, CLCN2, PPP4R4, VAX2, GLMN, HBA1, PRKAB2, PER2, TMEM258, NEO1, SHD, MMRN1, SLCO1B1, DLX2, TRIM24, BAZ2B, GPR31, TP53, AJAP1, SLC43A3, XDH, CNGA3, ZNF346, ZNF530, CNTRL, DEFB118, MAGT1, OPTN, SLC7A3, ODAD3, CEMIP, DNM1L, OR4A15, ITGA3, BCAR3, ADSS1, DROSHA, TEX10, TBX5, MVB12A, ZNF468, SYT2, PCNT, OR1N2, DDX4, PORCN, DHRS3, PDE3A, NFATC3, CNTNAP5, MLLT3, APOA1, ACRBP, ARID1B, ANKRD12, RGN, PHTF2, CFAP43, HHIPL1, KBTBD3, TPPP, NRIP1, WDSUB1, DNAH5, ABCC6, FOXJ2, PPP1R3B, EDRF1, OR51S1, EVPL, SYT10, NALF1, IQCN, TRPS1, SCGB1C1, MATK, WDR64, RYR2, PRDM9, INTS1, ATP4A, ALMS1, OR13A1, ELMO2, FGFR4, BEST2, TTC16, FUBP1, DLGAP1, ST6GALNAC1, RIMS2, AAR2, FLNB, KCNG4, TRIM33, CDC42BPB, POTEH, CPS1, CRB1, TTI1, BACE1, SCYL2, CD72, SMC4, FHL3, SLFN13, ZNF254, TECRL, MFF, DCAKD, SAGE1, DOCK7, OSM, IFT140, CES2, MTF1, HEXA, SIGLEC8, PRPF8, COBL, HTT, OLFM3, LMO2, ZNF696, SLC4A3, HOXA2, RGS8, PPM1A, FOSB, BMP6, CA2, SEC14L3, ENTREP1, ST7, CEP41, FAN1, GGA1, ACTR1B, TGFB2, ZBTB7B, RRBP1, C3, NAB2, TMEM126A, TARBP2, PLEC, EIF2B4, BLMH, IL6ST, IFITM1, ZNF274, SPRY3, CACNA1C, PPP1R42, AHNAK, DST, MAP10, CHRM3, PHLPP2, RBBP5, SLC22A2, UTP11, TUT7, PXDNL, HJV, ABCA12, LYST, SLC12A2, SEMA5A, LRRC7, MST1R, AKAP12, ARFGEF2, TMEM63C, ZNF100, IBTK, SYTL2, UQCRB, PKHD1, HIVEP3, ZNF862, KCNH8, POLG

Column: jciinsight-11-197008-s012.xlsx-DFCI112F-Unnamed_187; jciinsight-11-197008-s012.xlsx-DFCI112Ad-Unnamed_187
Genes (154): SLFN13, SCYL2, KDM5A, NALF1, EVPL, TP53, KIAA1549, SLC22A2, SNF8, COBL, NAALADL1, GSTA1, UTP14C, CLASP1, CES2, MFF, ABCC6, MAP10, DROSHA, RASA2, RGS8, ST6GALNAC1, NRIP1, POLG, ADSS1, BMP6, IL6ST, KCNH8, DST, IFITM1, TENM3, ST7, POTEH, NET1, PPP1R42, LYST, SIPA1L3, IFT140, MTF1, PKD1L1, SUSD3, INTS1, OSM, ITGA3, KCNQ3, DOCK7, LRFN5, MAGT1, ABCB5, CNTRL, DHRS3, HTT, ZNF346, TTC16, ZNF862, DLX2, SALL1, FAN1, OR5T1, ZNF530, SEMA5A, APOA1, SLFNL1, PCNT, BCAR3, VAX2, TGFB2, NPR2, LMO2, TMEM63C, ZBTB7B, B4GALT1, TARBP2, C3, KBTBD3, OR1N2, ABCA12, JAML, CA2, CFAP43, HIVEP3, FOXR2, ZNF468, FOSB, TSPYL5, GPR31, SLC43A3, SLC12A2, OR5J2, LRRC7, ACRBP, GGA1, MMRN1, AHNAK, TMEM126A, IFNA21, ANKRD12, CACNA1C, HHIPL1, CNTNAP5, UBXN7, PORCN, FHL3, CRB1, TBX5, TMEM258, WDSUB1, ALMS1, UGT2A3, SYT10, OR4A15, CEMIP, PRKAB2, AKAP12, DCAKD, FUBP1, BEST2, PHACTR4, LMO7, MYH8, PLEC, TPPP, SHD, EDRF1, TRIM24, PXDNL, IBTK, NEO1, TRIM33, PHTF2, CNGA3, SPRY3, PPM1A, ACTR1B, PPP1R3B, ARID1B, SLCO1B1, PCDHGA12, TUT7, SLC7A3, CHRM3, TTI1, PCDHGA10, UQCRB, PRDM9, OTC, RGN, SCGB1C1, EIF2B4, MVB12A, RRBP1, FIBCD1, RIMS2, AJAP1

Column: jciinsight-11-197008-s012.xlsx-DFCI112F-Unnamed_238; jciinsight-11-197008-s012.xlsx-DFCI112Ad-Unnamed_238
Genes (153): NALF1, RIMS2, UTP14C, MVB12A, SLC7A3, TP53, PPP1R3B, LRRC7, AJAP1, TTI1, ZNF862, PLEC, ALMS1, FIBCD1, GGA1, KDM5A, ZNF530, IFITM1, ARID1B, ITGA3, RRBP1, UBXN7, POTEH, KCNH8, KIAA1549, VAX2, BEST2, C3, ZNF468, OR5T1, SHD, LMO7, PCDHGA12, SLCO1B1, DHRS3, AKAP12, MAGT1, SPRY3, B4GALT1, LMO2, FOSB, CEMIP, BCAR3, LRFN5, IFT140, PHACTR4, WDSUB1, SCGB1C1, MMRN1, RASA2, HIVEP3, TMEM258, GPR31, PCDHGA10, ABCA12, DOCK7, HHIPL1, LYST, HTT, NAALADL1, IL6ST, KBTBD3, CHRM3, SLFNL1, NPR2, DLX2, SLFN13, OSM, PORCN, EIF2B4, EVPL, ACTR1B, BMP6, FOXR2, DCAKD, EDRF1, SLC22A2, ANKRD12, DST, ZNF346, NET1, RGS8, TMEM126A, TBX5, IFNA21, CNTNAP5, SLC43A3, FUBP1, ABCB5, TPPP, SIPA1L3, KCNQ3, ST6GALNAC1, ADSS1, NEO1, UGT2A3, SEMA5A, RGN, CRB1, UQCRB, JAML, PXDNL, MFF, OTC, ABCC6, PHTF2, TSPYL5, OR4A15, CNTRL, OR1N2, SNF8, PRKAB2, CLASP1, TTC16, ST7, PCNT, IBTK, SCYL2, CFAP43, TUT7, ACRBP, GSTA1, NRIP1, CNGA3, FHL3, MAP10, PKD1L1, CES2, TMEM63C, MTF1, POLG, ZBTB7B, PPP1R42, TRIM33, COBL, TGFB2, APOA1, FAN1, SYT10, INTS1, CACNA1C, MYH8, CA2, SLC12A2, TRIM24, SUSD3, AHNAK, OR5J2, SALL1, PPM1A, DROSHA, PRDM9, TARBP2

Column: jciinsight-11-197008-s012.xlsx-DFCI163F-Supplementary_Table_S3_Whole-exome_sequencing_results_of_tLUAD_cell_lines_DFCI163F; jciinsight-11-197008-s012.xlsx-DFCI163Ad-Supplementary_Table_S3_Whole-exome_sequencing_results_of_tLUAD_cell_lines_DFCI163Ad
Genes (178): DMD, REV1, SLC4A1, HDC, SOX7, WDR45B, TRIOBP, CLCN4, TCEANC2, ERN2, TRAF2, PTPRZ1, ECEL1, SERINC1, CTSO, CHGB, KCNH7, ABCG1, MYPN, KLK14, SLC25A14, GSPT1, MFSD12, CWH43, SBNO2, SPIRE2, DNASE1L1, AR, GCA, TRIM36, KIF13B, PYGO1, AGO3, PCDHA8, GARIN4, WNT8B, CHTOP, SRRT, KCNAB2, CHRFAM7A, WIPF2, MED12, PLBD1, USP18, TPM3, BBS7, CBLC, OBSL1, GCSAML, KRT20, HTR3B, LRRC8A, KLHL4, OTUD4, PODNL1, TP53, MLKL, SPTA1, APOD, CACNA1H, PMF1, FLG2, SEMA3F, CUTA, TPO, GPR157, PNKP, CSMD1, GPRASP2, NXF2, AGO4, CACNA1B, EGFR, DTHD1, TRIM44, PRIM1, GALNT17, APC, CT47B1, ZNF536, ZNF236, MERTK, MYH3, OR5I1, AGO1, HNRNPA2B1, PCDHAC1, WDR45, PKD1L2, ZNF10, CCDC184, TWIST1, CRYM, MKLN1, EYS, PHEX, NLRP3, BDP1, NR3C2, UNC80, MYOD1, OPHN1, IGSF8, DOCK2, ASTN2, THEMIS2, EPS8L2, BEX3, TRAPPC8, DPP10, SCAPER, ISL1, MEOX2, STK32C, PCDHB7, SLC7A9, KCNK9, SCN2B, MYO1F, ANKRD33B, BCORL1, ASNS, NKTR, TREM2, TPTE2, CYLC1, PTBP2, ITGA10, RYR1, PRKAG2, PML, RGMB, SYNE3, OR6T1, PCDH7, PKIB, PCDHA2, SLC7A14, SLC5A8, CACNG5, PCDHA4, OR5D14, IL16, PDE6B, DTNA, DNAJA4, PTPRD, ADGRG3, RB1, NES, KMT2E, USP39, LRRD1, GABRG2, KMT2B, HUWE1, ACP4, ZMPSTE24, FBN1, CHRND, UVRAG, ST18, COG1, NUP160, PCDHAC2, DIDO1, MOGAT2, PCK2, OCA2, GINS4, FAM222A, PCDHB2, GLRA1, SFMBT1, DNAJB14, AWAT1, PLEKHM2, G6PC3

Column: jciinsight-11-197008-s012.xlsx-DFCI163F-Unnamed_140; jciinsight-11-197008-s012.xlsx-DFCI163Ad-Unnamed_140
Genes (8): CYLC1, CHRFAM7A, TRAF2, ST18, CBLC, ASTN2, FAM222A, CSMD1

Column: jciinsight-11-197008-s012.xlsx-DFCI163F-Unnamed_158; jciinsight-11-197008-s012.xlsx-DFCI163Ad-Unnamed_158
Genes (141): CUTA, CLCN4, ST18, DTNA, KCNAB2, IL16, MYH3, SEMA3F, AGO3, OPHN1, OCA2, CHTOP, NR3C2, REV1, USP18, MFSD12, HDC, GABRG2, SLC7A9, MED12, GINS4, SCAPER, PMF1, KRT20, SCN2B, DNASE1L1, KLHL4, RB1, HNRNPA2B1, GARIN4, TRAF2, CYLC1, BDP1, AGO1, MOGAT2, WNT8B, GALNT17, PYGO1, DIDO1, CBLC, PHEX, TCEANC2, DPP10, OR6T1, SOX7, DMD, OR5D14, OR5I1, SLC5A8, KMT2E, FLG2, ADGRG3, SLC7A14, ZNF10, GPRASP2, GLRA1, CCDC184, FAM222A, OBSL1, USP39, CHRND, DOCK2, ASNS, PCK2, SLC25A14, TPO, PTPRZ1, NUP160, PTBP2, PML, NES, ECEL1, THEMIS2, CWH43, SYNE3, GCA, BBS7, GPR157, SPTA1, RGMB, SERINC1, WIPF2, HUWE1, ASTN2, ACP4, TRIM36, GCSAML, ISL1, IGSF8, DNAJA4, SLC4A1, EGFR, PTPRD, KCNK9, EYS, HTR3B, MKLN1, ITGA10, BCORL1, MYO1F, LRRD1, AWAT1, DNAJB14, MERTK, AR, LRRC8A, PLEKHM2, ANKRD33B, TWIST1, NLRP3, CRYM, TRAPPC8, TP53, TREM2, KLK14, MYPN, WDR45B, SFMBT1, ABCG1, AGO4, UNC80, CTSO, CT47B1, PLBD1, BEX3, TPM3, UVRAG, PRKAG2, DTHD1, CSMD1, TPTE2, TRIM44, CACNA1B, APOD, TRIOBP, CHRFAM7A, OTUD4, KCNH7, SRRT, STK32C, MEOX2

Column: jciinsight-11-197008-s012.xlsx-DFCI163F-Unnamed_159; jciinsight-11-197008-s012.xlsx-DFCI163Ad-Unnamed_159
Genes (163): G6PC3, PTPRZ1, SLC7A9, MEOX2, EGFR, PYGO1, USP39, GARIN4, OR5I1, COG1, SRRT, CACNG5, TPM3, DNAJB14, GABRG2, ABCG1, USP18, HDC, ITGA10, PNKP, SYNE3, HNRNPA2B1, DNAJA4, BEX3, NXF2, GCA, REV1, TRAPPC8, ZNF536, OR6T1, PRIM1, TRIOBP, SLC5A8, GINS4, MED12, DTHD1, CUTA, CHRFAM7A, RB1, SEMA3F, MYH3, CSMD1, KLHL4, GPR157, IGSF8, HTR3B, MLKL, MFSD12, SOX7, ERN2, AGO3, ASTN2, KIF13B, PKD1L2, IL16, CHTOP, AWAT1, UVRAG, MERTK, MYO1F, MYOD1, PCK2, CTSO, SBNO2, MOGAT2, CHRND, PTBP2, HUWE1, CBLC, DMD, SLC25A14, AGO4, BBS7, OPHN1, OBSL1, ADGRG3, TREM2, WDR45B, SFMBT1, TRIM44, AR, PRKAG2, FBN1, SPTA1, AGO1, DTNA, GPRASP2, PMF1, NES, ST18, PTPRD, MKLN1, OCA2, TPO, RGMB, ACP4, DPP10, CLCN4, PHEX, GSPT1, GLRA1, DIDO1, CACNA1B, STK32C, ECEL1, NR3C2, BCORL1, SCN2B, SLC7A14, OR5D14, CWH43, TWIST1, NUP160, KCNH7, DNASE1L1, PLBD1, NLRP3, SERINC1, GCSAML, TRAF2, KLK14, CYLC1, WIPF2, KMT2E, CACNA1H, ANKRD33B, CRYM, PLEKHM2, MYPN, SPIRE2, CCDC184, ZNF236, CT47B1, ISL1, SCAPER, TRIM36, PODNL1, EYS, DOCK2, EPS8L2, LRRD1, APOD, THEMIS2, FAM222A, ASNS, LRRC8A, PCDH7, TPTE2, GALNT17, TCEANC2, UNC80, KRT20, TP53, WNT8B, KCNK9, SLC4A1, PML, ZNF10, FLG2, BDP1, OTUD4, KMT2B, KCNAB2

Column: jciinsight-11-197008-s012.xlsx-DFCI163F-Unnamed_187; jciinsight-11-197008-s012.xlsx-DFCI163Ad-Unnamed_187
Genes (115): KCNK9, WDR45B, PCDHB2, RB1, PODNL1, DPP10, APOD, PCDHAC1, FAM222A, MYO1F, ST18, AGO4, NUP160, ERN2, ECEL1, PMF1, GCA, LRRD1, NES, DTNA, USP39, AGO1, PLBD1, GSPT1, PTPRZ1, COG1, SPTA1, SFMBT1, MED12, HTR3B, MLKL, CLCN4, CACNG5, TPTE2, TP53, PRIM1, KLK14, SERINC1, PCDHA2, DMD, GALNT17, PTPRD, UNC80, DOCK2, PCDHAC2, DNAJB14, ZNF10, PTBP2, WNT8B, ABCG1, STK32C, CTSO, CACNA1B, DTHD1, TRIM44, OR6T1, CBLC, CYLC1, KLHL4, SYNE3, ASTN2, FBN1, ITGA10, SRRT, LRRC8A, BEX3, EYS, PRKAG2, CT47B1, CCDC184, TRIOBP, ANKRD33B, TRAF2, KCNH7, SLC5A8, TCEANC2, TPO, AWAT1, SBNO2, RGMB, OTUD4, GPRASP2, GCSAML, SCN2B, DNASE1L1, GARIN4, TWIST1, CWH43, THEMIS2, CHRFAM7A, PCDHB7, SEMA3F, MYH3, CRYM, REV1, DIDO1, EGFR, ACP4, OR5I1, BBS7, CSMD1, SLC7A9, TRIM36, CHTOP, TRAPPC8, PLEKHM2, SPIRE2, MEOX2, OBSL1, ADGRG3, EPS8L2, WIPF2, PNKP, PYGO1, HUWE1

Column: jciinsight-11-197008-s012.xlsx-DFCI163F-Unnamed_238; jciinsight-11-197008-s012.xlsx-DFCI163Ad-Unnamed_238
Genes (116): OR6T1, FAM222A, SYNE3, EYS, TP53, ANKRD33B, NXF2, GALNT17, PCDHAC2, MED12, LRRD1, SLC5A8, AWAT1, CT47B1, DTHD1, DPP10, KCNH7, WIPF2, DNAJB14, OBSL1, THEMIS2, APOD, ASTN2, FBN1, RB1, SPTA1, NES, TWIST1, GSPT1, NUP160, SERINC1, DMD, DNASE1L1, PCDHB2, SCN2B, OR5I1, PMF1, PTPRZ1, AGO1, PRIM1, CHTOP, ABCG1, CBLC, CACNA1B, GPRASP2, PRKAG2, PLBD1, GCA, CLCN4, HUWE1, DOCK2, TRAF2, EGFR, ERN2, AGO4, UNC80, PCDHB7, PCDHA2, USP39, SFMBT1, PTPRD, SPIRE2, CYLC1, CWH43, TRIOBP, CHRFAM7A, KLHL4, CSMD1, ADGRG3, ECEL1, TRIM36, EPS8L2, PODNL1, WDR45B, PNKP, ST18, MLKL, TCEANC2, DIDO1, GARIN4, TPTE2, STK32C, TRIM44, LRRC8A, BEX3, SRRT, MYH3, SLC7A9, MYO1F, COG1, KCNK9, ZNF10, ACP4, CCDC184, KLK14, ITGA10, PYGO1, PCDHAC1, CRYM, GCSAML, TPO, PTBP2, SBNO2, TRAPPC8, SEMA3F, OTUD4, DTNA, PLEKHM2, CTSO, CACNG5, HTR3B, WNT8B, REV1, RGMB, MEOX2, BBS7

Column: jciinsight-11-197008-s012.xlsx-DFCI190F-Supplementary_Table_S3_Whole-exome_sequencing_results_of_tSCLC_cell_lines_DFCI190F; jciinsight-11-197008-s012.xlsx-DFCI190Ad-Supplementary_Table_S3_Whole-exome_sequencing_results_of_tSCLC_cell_lines_DFCI190Ad
Genes (212): FANCE, TRHR, MS4A12, SMG6, ITPR3, COL4A2, MMP20, HABP2, MIPEP, TTF2, AGBL3, ENO1, CDK5RAP3, MYADM, SLC39A12, LVRN, ZNF627, LRRC14, ARID1A, RAB18, PDE6A, NPY2R, NFASC, PPP1R7, COL17A1, NEK1, ARRB1, KIF20B, MCM3AP, SLC4A1, REEP6, WFIKKN1, OR2T4, CKB, MUC4, TSC22D2, SEMA4D, PPFIA2, GAPDH, TBR1, TM7SF3, RFX4, ZNF853, PTEN, TBP, CTCFL, USP17L2, SHOC2, NACC1, PLEC, SLC8A3, MEX3B, RGS7, TP53, PTK2, CILP2, COL11A2, ADAMTSL1, FBN3, IL3RA, MINAR1, LASP1, ITGB2, CTNNA2, XIRP2, UGT1A6, ZDBF2, LILRA3, ADIPOR1, EGFR, SCAMP1, CACNA1F, JAKMIP2, INTS6L, NBN, R3HDM2, CSRP1, FCHO1, EDA2R, IQCJ-SCHIP1, ABCA12, ADORA3, NKIRAS2, SEMA3A, CPLANE1, ZNF487, PCDHA10, PPL, MYO3B, SUFU, HOXD10, TRMT5, C1S, CDC42BPB, ASPM, HNRNPU, PHYKPL, PCDHB7, SHISA5, RAP1GAP2, RYR1, MOG, MTUS1, DNAH17, CCDC136, POTEF, FMN2, NLRP12, BMPER, ACTN3, GPR25, TTBK1, HSF4, CR1, TET1, GMEB2, ADAMTS2, SMURF2, VPS53, TTLL3, PRR14L, DLD, PLCH1, CLOCK, FOXK2, SRPK1, PKHD1L1, CCNB3, TMEM201, ABCB6, RANBP2, SLC25A53, PTPN13, PROSER1, L1CAM, DDHD1, STIP1, PCNT, JMJD4, LRIT2, HCRTR1, LPO, NVL, SEMA7A, OR51A7, KCNQ2, DOP1A, EPOR, NRAP, BHLHE23, CDH1, LRRC8A, TTN, DDIAS, ZNF821, RIPPLY3, ECSCR, CLK1, GRIP1, OSMR, GPRIN2, EFCAB12, BLK, MUC2, GORAB, HOMER1, VPS13C, RTL4, MOCS1, RBM12, EIF4G1, F7, TAOK1, ARB2A, MYH4, ZNF462, DCST1, ZMYM6, STRIP2, MTMR8, PKMYT1, ANKK1, ADAMTSL5, RBM28, SPATA18, CDC20B, CSMD2, SYNGAP1, SLC38A6, LANCL3, ZEB1, ADAMTS16, MALRD1, AHCYL1, BPTF, TM9SF4, ZFP36, MDN1, FIGN, FAT1, FOCAD, GDPD3, PKD1L2, MRPL13, CCKBR, DGKD, TBCK, CLDN14, SMCR8, PPIP5K2, MXI1, TXNDC8
